Paper: PMC9097896
Gene lists read by software from the paper's tables and supplementary files (Rummagene). Names were converted to human gene symbols, whatever the organism studied; row order is not kept.

Column: Table_2.xlsx-与P53结合的RBP-please_cite
Caption: Bioinformatics correlation analysis showed that PELATON was negatively correlated with p5**3**  Click here for additional data file
Genes (68): LIN28B HNRNPC AIFM1 LIN28A ADAR FUS UPF1 DDX3X SRSF7 FXR2 IGF2BP3 CAPRIN1 ILF3 LARP7 YTHDC1 OBI1 ZNF184 PTBP1 NOP58 SRSF10 GTF2F1 DGCR8 NOP56 HNRNPUL1 TIAL1 SMNDC1 SRSF3 TRA2A KHSRP HNRNPA1 RTCB AUH DDX54 METTL14 RBFOX2 YTHDF1 TIA1 LARP4B U2AF2 BCCIP SND1 DKC1 IGF2BP2 METTL3 RO60 PRPF8 RANGAP1 MSI2 CNBP CSTF2T EIF4A3 FBL HNRNPK SF3B4 MOV10 SRSF9 ELAVL1 SF3A3 PCBP2 SRSF1 DHX9 U2AF1 VIM HNRNPA2B1 BUD13 FMR1 IGF2BP1 RBM10
